Paper: PMC10773028 (part 2 of 2)
Gene lists read by software from the paper's tables and supplementary files (Rummagene). Names were converted to human gene symbols, whatever the organism studied; row order is not kept.

Column: 40364_2023_552_MOESM2_ESM.xlsx-Mirror-Unnamed_56; 40364_2023_552_MOESM1_ESM.xlsx-Mirror-Unnamed_69
Caption: Supplementary Material 2
Genes (742): ZHX3, HOXA4, ARID1B, HDGF, ZNF410, E2F6, CREB5, LIN28A, HOXB13, SREBF2, ING2, PAX8, DR1, HLF, MECP2, NFATC4, SUGP1, ETV5, TBX3, MTA3, NF1, ZHX2, HEXIM1, PIR, HOXA5, NPAS3, EP300, HIVEP2, RNF14, WWTR1, ZNF143, NFIB, URI1, POU2F1, NR4A1, TSG101, BIN1, GATA2, PML, FHL2, LCOR, ETV6, CEBPD, PRDM1, HHEX, CEBPA, GATA3, FOXO1, KLF2, TWIST2, ZIC2, POU3F1, HOXC10, TRERF1, TF, ESRRG, MYOD1, FOSL2, ESR2, EWSR1, NFIL3, FOXA1, NCOA3, GATA1, PER2, BTAF1, POU4F1, NKX2-3, DACH1, CTCF, NFIC, ZBTB14, SOX10, SNW1, TAF12, TCF21, PAX4, YBX1, VDR, NKX2-1, PREB, RFX3, SP4, ANKRD1, STAT6, NSD1, BHLHE41, EZH2, GFI1B, GABPB2, SUPT3H, PAX2, TBP, LDB1, POU2F2, TCF4, COPS5, MAX, STAT4, ECD, MYBL1, SMAD1, TBX2, REST, NCOR1, HDAC7, TEAD1, POU1F1, SATB1, MZF1, MCM6, MYB, HIPK2, RUNX3, HAX1, SMAD3, MEF2A, MSX2, HOXC9, ZFP36, ETS1, NPAS2, CITED2, SF1, ATRX, FLI1, MXI1, IRF6, VHL, ZBTB16, NR4A3, TAF4, NFATC3, HOXA1, FOXH1, CRABP2, ID4, IRF3, MLXIPL, MSX1, DDB2, SLC2A4RG, MEF2D, KLF4, EHMT2, LEF1, SHOX, TRPS1, NANOG, NR0B1, PHB2, TBL1X, SCAND1, GCM2, EN1, HOXB1, NFKBIA, NOTCH3, SLA2, PIAS4, CEBPG, SKIL, HOPX, TFAP2A, MAML1, GBX2, ING1, NR2F2, NR1I2, ATF1, XBP1, BTG2, UHRF1, CLOCK, HBP1, SALL3, ZNF239, SREBF1, BDP1, TP63, KLF1, UTF1, SP1, HNF4A, ATF6, POU2F3, FOXP3, ARID3A, NCOA2, MCM2, SRF, CTNNB1, NRF1, BRIP1, FOXQ1, NR1H4, ONECUT1, GTF2F1, NELFCD, HEY2, RELA, ERF, YY1, FOXN1, NSD2, ELL, HOXD3, EBF1, ZNF224, MTA2, EAPP, MBD2, ATM, ZFP36L1, NFKB2, MED15, MYOG, E2F7, NR5A2, ETV4, ERCC3, FOXL1, TCF7L2, SRSF1, NR1D1, SPDEF, ETS2, GCM1, NFATC1, ETV2, HNF1A, FOXD3, JDP2, EGR3, BCL6, E2F3, RFXANK, MLX, FOXK2, SPIC, EGR1, HES6, KDM2A, ZNF382, HOXD9, ENO1, TP53, SRY, NR1H3, PITX1, NR3C2, PAX5, HOXC13, BMAL1, TNFAIP3, NKX2-5, JARID2, PPARA, MAZ, CREBBP, NFE2L1, PLAGL2, MYF5, HSF1, RUNX2, POLR1A, CDX2, STAT1, ELK1, IRF4, MYOCD, NFIA, CREB3L1, PITX2, NFKB1, CTBP1, FOXO3, SRCAP, RELB, PAX3, ZMYND11, CHD8, NR2E3, RFX5, LRRFIP1, SOX17, SIX1, NELFB, SP100, TFDP3, FOXG1, LMO2, CREM, TLE5, ATF4, PPARGC1A, FOXM1, ESR1, LYL1, PAWR, RUVBL1, ID2, REL, NRL, FOXA2, SND1, SKI, TRRAP, KLF10, KLF3, NR3C1, TFDP1, MLLT10, BCL11B, MAFB, POLR1H, EOMES, MBD1, TSC22D1, ATF5, CHD4, GLI2, RBPJ, PDCD11, CBX6, FOXE1, LHX4, HDAC3, NR4A2, SATB2, HOXB7, SPI1, SOX6, MED1, SPEN, RFXAP, PPARD, TFAP4, BARD1, BCL3, TEAD4, FOSL1, LIMD1, ZBTB7A, TOB1, HR, MLLT3, APC, AIRE, MEIS1, KLF16, SIRT1, DBP, EIF2AK2, RFX2, GLIS3, FOXP1, KDM4B, E2F1, BACH2, CBX8, CDX1, GFI1, ID3, RORA, JUN, ELK4, TCF7, WT1, PTMA, GTF2I, TBX20, SERTAD1, SOX11, NFYC, HOXA11, FOXC1, IRF1, TFCP2, NRIP1, KLF15, MDM4, E2F4, SMARCA4, JUNB, FOXJ1, SIN3A, SIM2, ABL1, GATA4, RUNX1, SOX2, SETBP1, ELF2, DEK, STAT5B, PPARG, MCM4, LMO3, USF2, IFI16, ARNT, CNBP, PIAS1, UBP1, GABPA, MTA1, CTNNBIP1, CDCA7L, PHF10, PIAS2, HINFP, PAX6, SOX9, PLAGL1, SNAI2, TRIB3, PCGF2, ZEB2, PTTG1, ZNF160, PITX3, HNRNPD, RBMX, ZNF300, TFAP2B, BRD7, DNMT3L, ARX, ELF1, STAT3, HIF3A, TFEB, DDIT3, TBR1, MYBBP1A, FOXN4, CEBPE, GTF2B, SP7, SOX3, GLI3, IRF8, NFE2L2, MRTFA, POU3F2, NFYA, SMARCB1, PBX2, OTX1, LHX2, APBB1, MYBL2, NFKBIB, NFE2, MXD1, CBFA2T3, HOXA9, ZNF444, MYC, HMGN3, E2F2, KLF9, DLX3, TWIST1, HTATIP2, MYF6, HDAC10, FOSB, RB1, HMGA2, ILF3, POU5F1, APEX1, TTF2, SMURF2, HOXB4, GTF3A, NUPR1, LMO4, SMAD7, KCNIP3, PGR, HDAC2, KLF11, KHSRP, HEY1, BRCA1, SMAD2, PA2G4, PBX1, NKX2-2, CBX7, DNMT1, NFATC2, IRF5, SPIB, MAFF, KAT2B, PTF1A, TAF1, HIRA, SOX5, ZSCAN21, RXRA, IKBKB, HOXD1, TBX5, SOX4, ILF2, ZBTB5, NAB2, FOXF1, HDAC5, ING4, STAT5A, RBL2, SSB, TRIM24, NCOA6, MSC, MEN1, PIAS3, PDX1, THRA, KLF7, HMGN1, NCOA4, DEAF1, DLX4, ZBTB17, ARID1A, ID1, BTF3, EVX1, MAF, MEF2C, STAT2, KHDRBS1, IKZF1, MTF1, KLF13, PLAG1, SFPQ, HDAC1, TEF, ISL1, HDAC4, TCEAL1, LMX1B, ZNF267, DLX5, HOXA7, FOXO4, TGIF1, HLX, TP53BP1, NEUROD1, SMARCA1, IRF9, ZNF76, CREB3, SEC14L2, POU2AF1, RAD51, ZNF175, PARP1, RREB1, HES1, MXD4, ZNF148, HMGB2, KLF12, TCF12, ETV1, ETV3, BARX2, HIC1, PURA, NR1H2, RUNX1T1, ELF3, BMAL2, EHF, L3MBTL1, RB1CC1, FOS, ERCC2, KAT5, HOXD13, GRHL1, NHLH2, TCF19, XPC, ASCL1, ELF4, KLF8, RFX1, GZF1, TP73, ZEB1, CRTC1, COP1, ATF7, NR2C2, HOXC8, EGR2, NCOA1, RARB, KLF6, SNIP1, NEUROG3, ZIC1, HAND2, WWP1, HNF4G, GATA5, TRIM16, FOXA3, TIAL1, ZNF202, FOXF2, MITF, MED23, HLTF, NCOR2, MYCN, PKNOX1, RBBP7, FOXP2, SP2, TBPL1, NAB1, ZNF383, POU4F2, CUX1, ONECUT2, USF1, HCFC1, ASH1L, BCL11A, FUBP3, GLI1, ELK3, FUBP1, PER1, MAFA, TCF3, NKX3-1, MAFK, EPAS1, KAT6A, HOXC11, ZBTB2, NPAS1, CNOT7, KDM4C, FUS, RBL1, TRIM28, NR0B2, HIF1A, HSF2, KLF5, AR, OTX2, SALL4, ZFHX3, E2F8, CBFB, HDAC11, CRX, THRB, BACH1, RARA, CNOT8, HDAC9, CTCFL, E4F1, MAFG, BPTF, SNAI1, FOXL2, NFIX, RARG, JUND, PHOX2B, PROX1, CREB1, NR1I3, AIP, SP3, TSC22D3, ZNF24, ATF3, TAL1, ERG, CIITA, NR2F1, GATA6, HOXA10, NFRKB, NFAT5, ZNF217, GABPB1, ZNF350, TCFL5, NFYB, UBTF, LHX3, ESRRA, IRF7, IRF2, TLX1, PAX1, NR2F6, TFAP2C, CEBPZ, XRCC6, AATF, CEBPB, SIRT2, ATF2, PRDM14, ASXL1, NPM1, E2F5, PHOX2A, RORC, SMAD4, TBX21, POU3F4, NR5A1, XRCC5, ATOH1, TFCP2L1, VEZF1, GSC, TAF5, DNMT3A, AHR, HMGA1

Column: 40364_2023_552_MOESM3_ESM.docx-3-Correlation_with_gene_expression_level
Caption: metrics, whereas PC2 was associated with intra-tumoral necrosis and the longest diameter, Supplementary Table **T1**  Supplementary Material 3
Genes (7): CD8A, CD8B, CD14, PTPRC, MS4A1, CD68, MAF
